Paper: PMC13374884
Gene lists read by software from the paper's tables and supplementary files (Rummagene). Names were converted to human gene symbols, whatever the organism studied; row order is not kept.

Column: pone.0341108.s001.xlsx-Table_S1-Unnamed_15
Genes (1317): AARD, ABCC3, ABHD6, ABLIM2, ABR, ACAP3, ACKR3, ACOXL, ACTL10, ACTMAP, ACTN4, ACTR3B, ACVR1, ACYP2, ADAM12, ADAM33, ADAMTS10, ADAMTS2, ADAMTS4, ADAP1, ADCK5, ADCY7, ADCY9, ADD1, ADGRA1, ADGRD1, ADGRG6, ADRA1B, AFAP1L2, AFG2A, AGAP1, AGAP3, AGO1, AGO2, AGPAT3, AHRR, AIFM1, AJAP1, AKT1, ALDH16A1, ALDH1A3, ALDH1L1, ALDH3B1, ALX1, AMER1, AMMECR1, AMOT, AMT, ANGPT2, ANKRD11, ANKRD44, ANKRD65, ANKRD9, ANKS1A, ANKS3, ANO1, ANO2, ANO5, ANO9, AP2A2, AP3M2, APBA2, APBB2, APC2, APCDD1L, APEX2, APOB, AQP11, AQP2, AR, ARAF, ARHGAP26, ARHGAP4, ARHGAP45, ARHGAP6, ARHGEF19, ARHGEF26, ARHGEF3, ARHGEF39, ARHGEF4, ARHGEF9, ARID1B, ARIH2, ARL5C, ARMCX2, ARMCX3, ARPC1B, ARX, ASPG, ASS1, ASTN1, ATG9B, ATOH8, ATP11A, ATP11C, ATP2B3, ATP5F1D, ATP6AP1, ATP7A, ATP8A2, ATPAF2, ATXN7, ATXN7L1, AUTS2, AVPR1A, AXIN2, B3GNT5, B3GNT8, B4GALNT3, B4GALT6, BAIAP3, BANP, BARX1, BASP1, BCAP31, BCL11B, BCOR, BCORL1, BCR, BEX4, BFSP2, BLCAP, BMERB1, BMP1, BMP7, BMP8A, BPNT2, BRCC3, BRD3, BRD7, BRF1, BRINP3, BRSK2, BTNL9, C12orf42, C17orf107, C19orf33, C1GALT1C1, C1orf50, C21orf58, C2orf81, C6orf132, CA12, CA14, CA5A, CACNG1, CACNG8, CALD1, CALHM1, CALHM2, CALN1, CAMKK2, CAMSAP1, CAMTA1, CAPG, CAPN5, CARS2, CASK, CASP10, CATSPERZ, CBFA2T3, CBLN4, CBS, CBX2, CBX4, CCDC136, CCDC166, CCDC80, CCDC88B, CCDC92, CCN4, CCR10, CCRL2, CD151, CD6, CD82, CD99L2, CDC42BPB, CDH20, CDH4, CDH7, CDK2AP1, CDKN2A, CDKN2B, CDX4, CELF2, CFAP74, CFAP95, CHAT, CHCHD6, CHD7, CHID1, CHLSN, CHODL, CHRD, CHRNE, CHST1, CHST15, CHST7, CILP2, CITED1, CIZ1, CLCN4, CLIC6, CLK1, CLSTN1, CLU, CMIP, CNKSR2, CNR2, COG1, COL12A1, COL16A1, COL18A1, COL20A1, COL23A1, COL4A2, COL5A1, COL6A2, COL8A2, COLEC11, COMP, COPZ2, CORO2B, CPNE2, CPOX, CPT1B, CRAMP1, CRB2, CRCT1, CREB3L2, CREBBP, CREG1, CRHR1, CRISP3, CRISPLD2, CRTC1, CSMD1, CSNK1D, CSNK1G1, CSNK1G2, CSPP1, CT83, CTBP1, CTDP1, CTIF, CTSD, CTTN, CUL7, CX3CL1, CXXC5, CYB561, CYB5A, CYB5R3, CYFIP2, CYP1B1, CYP26A1, CYP26B1, CYP27C1, CYP2E1, CYP7B1, CYTH3, DAAM1, DAB2IP, DACH2, DAP, DAPK2, DCAF12L2, DCAF5, DCLK1, DDAH1, DEF6, DENND2B, DEPDC5, DGKZ, DGLUCY, DIDO1, DIP2C, DIRAS3, DIS3L2, DKK2, DLEU7, DLG1, DLG5, DLGAP2, DLL4, DLX1, DMRTA2, DNAAF3, DNAAF6, DNAH2, DNAJA4, DNAJB5, DNASE1L1, DNM3, DNMT3B, DOK2, DOK3, DPH1, DSCAM, DSCAML1, DUSP22, DUSP5, DUSP6, DUSP9, DYNLT3, DYRK4, DYSF, EBF2, EBF3, EBP, ECHDC1, EFCC1, EFEMP2, EFNB1, EFNB2, EFR3B, EGFL7, EGFLAM, EGR3, EIF2B5, EIF4G2, EIPR1, ELANE, ELF4, EN2, ENOX2, ENTPD6, EOLA1, EPHA3, EPHA4, EPHA7, EPS15L1, EPS8L2, ERFE, ERICH1, ERLN, ERRFI1, ESPNL, ESRP2, ESRRG, ESX1, ESYT2, ETFB, EVI5L, EVPL, EVX2, EXOC2, EXTL3, EYA1, EZHIP, F8, FADS1, FAM107A, FAM107B, FAM110A, FAM120B, FAM162B, FAM169A, FAM174B, FAM199X, FAM222A, FAM3A, FAM53A, FAM53B, FANCC, FAT1, FBH1, FBLN1, FBLN7, FBN2, FBRSL1, FBXO42, FBXO47, FCHSD2, FERD3L, FEZF2, FGFR1, FGFR3, FHL1, FIGN, FIGNL1, FKBP9, FLI1, FLII, FLNA, FLOT1, FLT4, FLYWCH1, FMNL3, FNBP1, FOLR2, FOXA1, FOXA2, FOXB2, FOXF1, FOXF2, FOXI2, FOXK1, FOXK2, FOXO3, FOXR2, FRMD4B, FSCN1, FSIP2, FTH1, FTSJ1, FUCA1, FUT1, FUT5, FZD6, GAB3, GABBR2, GABRB3, GAD1, GAK, GAL3ST2, GALNS, GALNT16, GALNT17, GALNT3, GAREM2, GAS2L1, GAS7, GATA2, GATD3, GCNT2, GCNT4, GDNF, GET4, GGACT, GIPC1, GJA3, GK, GLI4, GLIS1, GLT1D1, GNA11, GNA12, GNAI1, GNAS, GNAT1, GNG7, GP1BA, GP5, GPC1, GPC4, GPR143, GPR146, GPR171, GPR35, GPR4, GPR50, GPR68, GPRASP2, GRHL2, GRIA2, GRIA4, GRIK5, GRM6, GSDME, GSE1, GSX2, GTF3A, GUK1, H6PD, HAPLN3, HAPLN4, HBM, HCN2, HDAC4, HDAC5, HDAC6, HELZ2, HEY2, HHIPL2, HIC1, HID1, HIF1A, HK1, HLX, HOATZ, HOXA6, HOXB8, HOXD10, HOXD3, HOXD4, HOXD9, HPCAL1, HRH2, HS1BP3, HS6ST1, HS6ST2, HSD17B10, HSD17B14, HSD17B3, HSPB1, HSPB6, HTR2C, HTRA4, HYAL2, ID1, IDH3G, IDS, IFITM3, IGBP1, IGF1, IGSF3, IGSF9B, IHH, IHO1, IKZF4, IL17D, IL21R, IL40, IMPACT, INF2, ING5, INO80D, INPP5A, INPP5B, INPP5D, INSYN2A, IQSEC1, IRAK1, IRF7, IRX1, IRX2, IRX6, ISL2, ITGB2, ITGB5, ITGBL1, IWS1, JMJD7, KALRN, KANK3, KANK4, KAZALD1, KBTBD11, KBTBD12, KCNE3, KCNH5, KCNK5, KCNK9, KCNMA1, KCNN4, KCNQ1, KCNQ2, KCNS1, KCTD11, KCTD8, KDM2B, KDM4B, KDM5B, KDM7A, KIAA0319L, KIAA1614, KIF26A, KIF26B, KLC1, KLF11, KLF16, KLF4, KLF8, KLHL1, KLHL13, KLHL15, KLHL29, KLHL34, KLHL40, KMT2C, KRT7, LAMA1, LAMB2, LAMP2, LANCL3, LARGE1, LCNL1, LDOC1, LEF1, LETM1, LHFPL2, LHX8, LHX9, LIAT1, LIMK2, LINGO1, LINGO3, LIPH, LMF1, LMX1A, LONRF3, LPAR5, LPCAT1, LPCAT2, LPP, LRCH4, LRIG1, LRP5, LRRC1, LRRC4, LTBP3, LTF, LTO1, LUC7L, LY6G5C, LYN, LYPD1, MAD1L1, MAEA, MAFF, MAFK, MAGED2, MAGEH1, MAGI1, MAMLD1, MAN2A2, MAOA, MAP3K6, MAPK11, MAPK8, MAST1, MCF2L, MCF2L2, MCHR1, MCM2, MCPH1, MDGA1, MDGA2, MDK, MEDAG, MEF2D, MEGF11, MEIS1, MEIS2, MEOX2, MEST, METAP1D, METRNL, MGAT1, MGAT3, MGAT5B, MGRN1, MIB2, MIDEAS, MINAR1, MLLT1, MMGT1, MN1, MNMIP1, MOBP, MOGAT3, MORF4L1, MOSPD2, MPO, MPP1, MPZL1, MPZL2, MSI2, MSLN, MSN, MSX1, MSX2, MT-ATP6, MT-CO2, MT-CYB, MT-ND1, MT-ND2, MT-ND3, MT-ND5, MT-ND6, MT1A, MT1H, MTCH1, MTCL1, MTCL2, MTNR1A, MTURN, MTUS1, MXD1, MYO1C, MYO1D, MYO7A, MYO7B, MYO9B, MYOM3, MYT1L, NAA60, NADK, NALF2, NAV1, NAV2, NBEAL2, NCCRP1, NCOR2, NDFIP1, NDN, NDP, NDRG1, NDRG2, NDRG4, NDUFB11, NECAP2, NET1, NEURL1B, NEXMIF, NFATC1, NFATC2, NHS, NHSL1, NIBAN3, NID1, NINL, NKAP, NKIRAS2, NKRF, NKX2-1, NKX2-5, NKX6-1, NLRC3, NLRC5, NLRX1, NOB1, NOBOX, NOM1, NOTCH1, NOVA2, NOX4, NOX5, NPAS3, NPM2, NPPC, NPTX1, NPTX2, NPY1R, NR0B1, NR1H3, NR2E1, NR2F1, NR2F2, NRK, NRP2, NRTN, NSDHL, NSG1, NSMF, NTMT1, NTNG1, NUDT10, NUDT12, NXN, NXPH1, NXPH2, NYAP1, OAF, OBSL1, OGFOD3, OLFM1, OPCML, OPHN1, OSBPL5, OSMR, OTOG, OTOP3, OXTR, P2RX1, P2RY2, P4HA2, P4HB, PACRG, PACS2, PACSIN1, PALM, PARP10, PARP11, PAX1, PAX3, PAX6, PAX8, PC, PCDH11X, PCDH19, PCDH7, PCDHA12, PCDHGA9, PCGF3, PCNT, PCOLCE, PCSK1, PCSK1N, PCSK6, PDE4C, PDE8B, PDGFA, PDGFD, PDK2, PDK3, PDLIM7, PDZD2, PDZD4, PDZRN3, PELI2, PEX5, PF4V1, PFDN6, PGAM1, PGLYRP2, PGM1, PGR, PHACTR2, PHF8, PHKA1, PHLDB2, PHLPP1, PHOSPHO1, PHOX2A, PHYHIPL, PIEZO1, PIGA, PIGQ, PIGS, PIKFYVE, PINX1, PITPNM2, PITX3, PIWIL2, PKD1, PKNOX2, PKP3, PLA2G2C, PLA2G6, PLAAT5, PLAGL1, PLAT, PLCB3, PLCH1, PLCL2, PLD5, PLD6, PLEKHG2, PLEKHG3, PLEKHH3, PLP2, PLXNB2, PLXNB3, PLXND1, PM20D1, PNLDC1, PNMA2, PNOC, PNPLA7, POR, POU3F3, PPM1F, PPM1L, PPP1R13L, PPP1R3G, PPP2R5C, PPP4R4, PPWD1, PQBP1, PRAME, PRDM11, PRDM14, PRDM16, PRDM6, PRDM7, PRDX2, PRELID3A, PRKAR1B, PRKCA, PRKCZ, PRMT2, PROB1, PROKR2, PROSER2, PRPF3, PRPH, PRR14, PRR33, PRR5, PRR5-ARHGAP8, PRSS33, PSD4, PSMD10, PSMG3, PSTPIP1, PTCHD1, PTDSS2, PTGER3, PTGS1, PTH1R, PTPN14, PTPN2, PTPRF, PTPRN2, PTX4, PUF60, PXN, QSOX2, QTGAL, RAB11FIP3, RAB11FIP5, RAB37, RAB3B, RAB3C, RAB3IL1, RAB40B, RAB40C, RABL6, RAD17, RAD51B, RADIL, RAP2C, RARRES1, RASA3, RASIP1, RB1, RBBP7, RBM3, RBMS1, RBMX, RBMX2, RBPMS, RBSN, RCN1, RCN3, RD3, REC8, RENBP, REX1BD, RFLNB, RFPL2, RGCC, RGL3, RGMA, RGS12, RGS14, RGS16, RHBDF1, RHOF, RHOH, RIMBP2, RIN3, RITA1, RLIM, RNF113A, RNF123, RNF144A, RNF166, RNF207, RNF39, ROBO3, RORA, RP2, RPH3AL, RPL10, RPL36A, RPRD1B, RPS6KA2, RPS6KA3, RPS6KA4, RPS6KA6, RPTOR, RSPH6A, RSU1, RTL3, RTL8B, RTL8C, RTN4RL1, RTP1, RTP5, RUBCNL, RUNX1, RUNX2, RUNX3, RXRA, SAMD11, SAMD4A, SAP25, SAP30BP, SAXO5, SBNO2, SCARF2, SCHIP1, SCML1, SCN4A, SDF4, SDHAF1, SDK1, SDK2, SDR16C5, SEC16A, SECISBP2, SECTM1, SEMA3D, SEMA5B, SEMA6B, SETD1B, SFMBT2, SGCE, SGK1, SH2D2A, SH3BP4, SH3PXD2A, SH3RF3, SH3TC1, SHANK3, SHISA7, SHOX2, SIM1, SIM2, SIRAL2, SIX3, SKI, SKIDA1, SLC11A1, SLC12A3, SLC12A5, SLC12A7, SLC16A3, SLC17A6, SLC19A1, SLC1A3, SLC1A7, SLC25A25, SLC25A29, SLC25A37, SLC25A45, SLC25A5, SLC2A11, SLC2A9, SLC35F4, SLC38A10, SLC39A11, SLC39A6, SLC43A2, SLC45A4, SLC4A10, SLC5A1, SLC68A1, SLC6A3, SLC6A6, SLC75A1, SLC7A3, SLC7A7, SLC8A2, SLC9A1, SLC9A3, SLC9A6, SLC9A7, SLC9D1, SLFN12L, SLFN13, SLITRK2, SLITRK4, SLITRK5, SMARCA2, SMARCD3, SMIM20, SMIM5, SMOC1, SMOC2, SNED1, SNRPN, SNTG2, SNU13, SNX33, SNX8, SOBP, SORBS2, SORBS3, SORCS2, SOWAHD, SOX14, SOX3, SP8, SPAG6, SPHKAP, SPIN1, SPIN4, SPMIP6, SPN, SPON2, SPTBN1, SPTBN4, SRC, SRGN, SSBP3, SSH3, SSR1, ST14, ST3GAL4, ST6GAL2, STAB1, STAG2, STAMBP, STARD8, STAT3, STAT5A, STAU2, STING1, STMP1, STX1A, STYXL1, SULF1, SULF2, SUN1, SUPT3H, SUV39H1, SYCE1, SYNE2, SYNJ2, SYP, SYT15, SYT9, SYTL3, TAC1, TACC2, TADA2B, TAF1, TAGLN, TAGLN3, TBC1D1, TBC1D14, TBC1D16, TBC1D22A, TBC1D25, TBCD, TBX1, TBX15, TBX2, TBX20, TBX4, TBX5, TCEAL4, TCF3, TCF7L1, TECPR1, TEKTL1, TENM4, TENT5A, TESC, TESMIN, TET1, TEX30, TF, TFAP2A, TFAP2B, TFDP1, TGFB1, TGIF1, THAP4, THOC2, TIAM2, TLE1, TLK2, TM4SF19, TMEM121, TMEM131, TMEM151A, TMEM163, TMEM187, TMEM43, TMEM51, TMEM53, TMEM63A, TMEM80, TMIGD3, TMPRSS9, TMSB4X, TNFRSF1A, TNIP2, TNNT3, TNR, TNRC18, TNS3, TNXB, TOGARAM2, TOLLIP, TOP1MT, TOR4A, TP73, TPCN2, TPM1, TPPP, TRAF2, TRAF3IP2, TRAF4, TRANK1, TRAPPC9, TRIB1, TRIO, TRIOBP, TRIP13, TRPM4, TSC22D3, TSNARE1, TSPAN15, TSPAN18, TSPAN33, TSPAN4, TSPAN7, TSPYL2, TTC34, TTC6, TTLL8, TTR, TUBGCP2, TUSC1, TVP23A, TWIST2, TXNRD2, UACA, UAP1L1, UBA7, UBAC2, UBASH3A, UBE2J2, UBE2O, UBL4A, UBR4, UCK2, UCKL1, UCN2, UNC5D, UPF3B, UPK1A, UPK3B, USF1, USH1G, USP11, USP36, USP4, USP51, UTRN, VAV2, VAX2, VCF2, VGLL4, VIPR2, VMP1, VPS26C, VPS35L, VPS51, VSNL1, VSTM1, WASF2, WDR13, WDR25, WDR27, WDR44, WDR45, WDR81, WDR86, WDR90, WNT5A, WRAP53, WWC1, WWOX, WWP2, XPO7, YBX3, YIPF6, YWHAG, ZAP70, ZBP1, ZBTB33, ZBTB48, ZC3H12D, ZCCHC12, ZCCHC14, ZDHHC1, ZDHHC11B, ZDHHC14, ZFHX3, ZFHX4, ZFPM1, ZFR, ZFYVE21, ZHX2, ZIC1, ZIC3, ZIC4, ZIK1, ZMYM3, ZMYND10, ZNF185, ZNF197, ZNF282, ZNF322, ZNF331, ZNF354B, ZNF385C, ZNF395, ZNF423, ZNF425, ZNF449, ZNF469, ZNF503, ZNF541, ZNF572, ZNF592, ZNF608, ZNF677, ZNF697, ZNF703, ZNF711, ZNF75D, ZNF783, ZNF787, ZNF837, ZSCAN12, ZSCAN25, ZSCAN30, ZYX
